Paper: PMC9794594 (part 2 of 8)
Source: Rummagene, which extracts columns of genes from supplementary tables. Genes are given as human symbols even where the study used another organism, and not in the table's order.

Column: DataSheet_1.xlsx-ST-B-Unnamed_40
Caption: 2021. For the ICGC-Pancreatic Cancer - Australia (ICGC-PACA-AU) cohort, data were obtained from the **Supplementary Material**  Click here for additional data file
Genes (82): AMER1, APC, ASXL1, ATM, BLM, BMPR1A, BRCA1, BRCA2, BRIP1, BUB1B, CBLB, CBLC, CDC73, CDH1, CDKN2A, CDKN2C, CHEK2, CYLD, DDB2, DICER1, EP300, ERCC2, ERCC3, ERCC4, ERCC5, EXT1, EXT2, FANCA, FANCC, FANCD2, FANCE, FANCF, FANCG, FAS, FBXW7, FH, GATA3, HNF1A, KDM5C, KDM6A, KLF6, MAP2K4, MEN1, MLH1, MSH2, MSH6, MUTYH, NBN, NF1, NF2, PALB2, PHOX2B, PIK3R1, PMS1, PMS2, PRF1, PTCH1, PTEN, RB1, RECQL4, SBDS, SDHAF2, SDHB, SDHC, SDHD, SETD2, SMAD4, SMARCA4, SMARCB1, SOCS1, STK11, SUFU, TET2, TNFAIP3, TP53, TSC1, TSC2, VHL, WRN, WT1, XPA, XPC

Column: DataSheet_1.xlsx-ST-B-Unnamed_41
Caption: 2021. For the ICGC-Pancreatic Cancer - Australia (ICGC-PACA-AU) cohort, data were obtained from the **Supplementary Material**  Click here for additional data file
Genes (323): ABI1, ABL1, ABL2, ACKR3, ACSL3, ACSL6, AFDN, AFF1, AFF3, AFF4, AKAP9, AKT1, AKT2, ALK, ARHGAP26, ARHGEF12, ARNT, ASPSCR1, ATF1, ATIC, BCL10, BCL11A, BCL11B, BCL2, BCL3, BCL6, BCL7A, BCL9, BCR, BIRC3, BRAF, BRD3, BRD4, BTG1, CANT1, CARD11, CARS1, CBFA2T3, CBFB, CCDC6, CCNB1IP1, CCND1, CCND2, CCND3, CD74, CD79A, CD79B, CDH11, CDK4, CDK6, CDX2, CEBPA, CEP43, CHCHD7, CHIC2, CHN1, CIC, CIITA, CLP1, CLTC, CLTCL1, CNBP, CNTRL, COL1A1, COX6C, CREB1, CREB3L2, CREBBP, CRLF2, CRTC1, CRTC3, CTNNB1, DDIT3, DDX10, DDX5, DDX6, DEK, DUX4, EGFR, EIF4A2, ELF4, ELK4, ELL, ELN, EML4, EPS15, ERBB2, ERC1, ERG, ETV1, ETV4, ETV5, ETV6, EWSR1, FCGR2B, FCRL4, FEV, FGFR1, FGFR2, FGFR3, FIP1L1, FLI1, FLT3, FNBP1, FOXL2, FOXO1, FOXO3, FOXO4, FOXP1, FSTL3, FUS, GAS7, GATA1, GATA2, GMPS, GNAQ, GNAS, GOLGA5, GOPC, GPHN, H4C9, HERPUD1, HIP1, HLF, HMGA1, HMGA2, HNRNPA2B1, HOOK3, HOXA11, HOXA13, HOXA9, HOXC11, HOXC13, HOXD11, HOXD13, HRAS, HSP90AA1, HSP90AB1, IDH1, IDH2, IKZF1, IL2, IL21R, IL6ST, IRF4, ITK, JAK1, JAK2, JAK3, JAZF1, JUN, KAT6A, KAT6B, KDM5A, KDR, KDSR, KIAA1549, KIT, KLK2, KMT2A, KNL1, KRAS, KTN1, LASP1, LCK, LCP1, LHFPL6, LIFR, LMO1, LMO2, LPP, LYL1, MAF, MAFB, MALT1, MAML2, MDM2, MDM4, MECOM, MET, MITF, MLF1, MLLT1, MLLT10, MLLT11, MLLT3, MLLT6, MN1, MNX1, MPL, MRTFA, MSI2, MSN, MTCP1, MUC1, MYB, MYC, MYCL, MYCN, MYH11, MYH9, NACA, NCKIPSD, NCOA1, NCOA2, NCOA4, NFIB, NFKB2, NIN, NONO, NOTCH1, NOTCH2, NPM1, NR4A3, NRAS, NSD1, NSD2, NSD3, NTRK1, NTRK3, NUMA1, NUP214, NUP98, NUTM1, OLIG2, OMD, P2RY8, PAFAH1B2, PATZ1, PAX3, PAX5, PAX7, PAX8, PBX1, PCM1, PCSK7, PDE4DIP, PDGFB, PDGFRA, PDGFRB, PER1, PICALM, PIK3CA, PIM1, PLAG1, PML, POU2AF1, POU5F1, PPARG, PRCC, PRDM16, PRRX1, PSIP1, PTPN11, RABEP1, RAD51B, RAF1, RANBP17, RAP1GDS1, RARA, RBM15, REL, RET, RHOH, RNF213, ROS1, RPL22, RPN1, RUNX1, RUNX1T1, SEPTIN5, SEPTIN6, SEPTIN9, SET, SFPQ, SH3GL1, SLC45A3, SMO, SPECC1, SRGAP3, SRSF3, SS18, SS18L1, SSX1, SSX2, SSX4, STIL, SUZ12, SYK, TAF15, TAL1, TAL2, TCEA1, TCF12, TCF3, TCL1A, TET1, TFE3, TFEB, TFG, TFPT, TFRC, THRAP3, TLX1, TLX3, TMPRSS2, TNFRSF17, TOP1, TPM3, TPM4, TPR, TRIM24, TRIM27, TRIM33, TRIP11, TSHR, TTL, USP6, ZBTB16, ZMYM2, ZNF331, ZNF384, ZNF521

Column: DataSheet_1.xlsx-ST-B-Unnamed_42
Caption: 2021. For the ICGC-Pancreatic Cancer - Australia (ICGC-PACA-AU) cohort, data were obtained from the **Supplementary Material**  Click here for additional data file
Genes (1465): AATF, ABT1, ACVR2A, ADNP, ADNP2, ADPGK, AFDN, AFF1, AFF2, AFF3, AFF4, AHR, AIRE, AKAP17A, ALX1, ALX3, ALX4, ALYREF, ANP32A, AR, ARC, ARFGAP2, ARGFX, ARHGAP35, ARID1B, ARID3A, ARID3B, ARID5A, ARID5B, ARIH2, ARNT, ARNT2, ARX, ASCL1, ASCL2, ASCL3, ASH1L, ASH2L, ATF1, ATF2, ATF3, ATF4, ATF5, ATF6, ATF6B, ATF7, ATF7IP, ATG4B, ATN1, ATOH1, ATOH7, ATRX, ATXN2, BACH1, BACH2, BANP, BARHL1, BARHL2, BARX1, BARX2, BATF, BATF3, BAZ1A, BAZ1B, BAZ2A, BAZ2B, BCL11A, BCL11B, BCL3, BCL6, BCLAF1, BHLHE22, BHLHE40, BHLHE41, BLOC1S1, BLZF1, BMAL1, BMI1, BNC1, BNC2, BORCS8-MEF2B, BPTF, BRD1, BRD2, BRD3, BRD4, BRD7, BRDT, BRF1, BRPF1, BRPF3, BSX, BTAF1, BTBD3, BTF3, C22orf31, CAND1, CASK, CASZ1, CBFA2T3, CBX1, CBX2, CBX3, CBX4, CBX5, CBX6, CBX7, CBX8, CCT4, CDK7, CDK8, CDR2, CDX1, CDX2, CDX4, CEBPA, CEBPB, CEBPD, CEBPE, CEBPG, CEBPZ, CELF3, CERS2, CERS3, CERS4, CERS5, CERS6, CFAP20, CHD1, CHD1L, CHD2, CHD3, CHD4, CHD5, CHD6, CHMP3, CIAO1, CIC, CIITA, CIRSR, CITED1, CITED2, CLOCK, CNBP, CNOT3, CNOT4, CNOT8, CNPY3, COPS2, COPS5, CORO1A, CREB1, CREB3, CREB3L1, CREB5, CREBBP, CREBL2, CREBZF, CREG1, CREM, CRIP1, CRIP2, CRX, CSRP1, CSRP2, CSRP3, CTCF, CTNNB1, CUX1, CUX2, DACH1, DBP, DBX1, DBX2, DCP1A, DDIT3, DEAF1, DENND4A, DEPDC7, DIDO1, DLX1, DLX2, DLX3, DLX4, DLX5, DLX6, DMBX1, DMRT1, DMRT2, DMRTA2, DMRTC1, DMTF1, DPF1, DPF2, DPF3, DPRX, DR1, DRAP1, DRGX, DTX2, DUX4, DUXA, DUXB, E2F1, E2F2, E2F3, E2F4, E2F5, E2F6, E4F1, EBF1, EBF4, ECD, EED, EGLN2, EGR1, EGR2, EGR3, EGR4, EHF, ELF1, ELF2, ELF3, ELF4, ELF5, ELK1, ELK3, ELK4, EMX1, EMX2, EN1, EN2, ENO1, ENTREP3, EOMES, EP300, EP400, EPAS1, ERCC2, ERCC3, ERCC6, ERF, ERG, ERGIC2, ERMP1, ESR1, ESR2, ESRRA, ESRRB, ESRRG, ESX1, ETS1, ETS2, ETV1, ETV2, ETV3, ETV4, ETV5, ETV6, ETV7, EVX1, EVX2, EYA1, EYA2, EYA3, EYA4, EZH1, EZH2, FAM20C, FEM1A, FEZF2, FHL1, FHL2, FHL5, FLI1, FOS, FOSB, FOSL1, FOSL2, FOXA1, FOXA2, FOXA3, FOXB1, FOXC1, FOXC2, FOXD1, FOXD2, FOXD3, FOXD4, FOXE1, FOXE3, FOXF1, FOXF2, FOXG1, FOXH1, FOXI1, FOXJ1, FOXJ2, FOXJ3, FOXK2, FOXL1, FOXL2, FOXM1, FOXN1, FOXN2, FOXN3, FOXO1, FOXO3, FOXO4, FOXP1, FOXP2, FOXP3, FOXQ1, FOXS1, FUBP1, GABPA, GABPB1, GATA1, GATA2, GATA3, GATA4, GATA5, GATA6, GBX1, GBX2, GCM1, GCM2, GFI1, GFI1B, GLI1, GLI2, GLI3, GLIS1, GLIS2, GRHL1, GSC, GSC2, GSX1, GSX2, GTF2A1, GTF2A1L, GTF2A2, GTF2B, GTF2E1, GTF2E2, GTF2F1, GTF2F2, GTF2H1, GTF2H2, GTF2H3, GTF2H4, GTF2I, GTF3A, GTF3C1, GTF3C2, GTF3C3, GTF3C4, GTF3C5, GTPBP1, HAND1, HAND2, HCFC2, HDAC1, HDAC2, HDAC4, HDX, HES1, HES2, HES4, HES5, HES6, HES7, HESX1, HEXIM1, HEY1, HEY2, HEYL, HHEX, HIC1, HIC2, HIF1A, HIF3A, HIRA, HIVEP1, HIVEP2, HLF, HLTF, HLX, HMBOX1, HMG20B, HMGA1, HMGA2, HMGB1, HMGB2, HMGN2, HMGXB3, HMX1, HMX2, HMX3, HNF1A, HNF1B, HNF4A, HNF4G, HOMEZ, HOPX, HOXA1, HOXA10, HOXA11, HOXA13, HOXA2, HOXA3, HOXA4, HOXA5, HOXA6, HOXA7, HOXA9, HOXB1, HOXB13, HOXB2, HOXB3, HOXB4, HOXB5, HOXB6, HOXB7, HOXB8, HOXB9, HOXC10, HOXC11, HOXC12, HOXC13, HOXC4, HOXC5, HOXC6, HOXC8, HOXC9, HOXD1, HOXD10, HOXD11, HOXD12, HOXD13, HOXD3, HOXD4, HOXD8, HOXD9, HR, HSF1, HSF2, HSF2BP, HSF4, HSFX1, HSFY1, ID1, ID2, ID3, ID4, IER2, IFT172, IGHMBP2, IKZF1, IKZF2, IKZF3, IKZF5, ILF2, ILF3, INSM1, INSM2, INTS4, IRF1, IRF2, IRF3, IRF4, IRF5, IRF6, IRF7, IRF8, IRF9, IRX1, IRX2, IRX3, IRX4, IRX5, IRX6, ISL1, ISL2, ISX, JARID2, JMJD4, JUN, JUNB, JUND, KAT2A, KAT5, KAT6A, KAT6B, KAT7, KCNIP3, KDM3B, KDM4C, KDM4D, KDM5C, KEAP1, KIAA0040, KLF1, KLF10, KLF11, KLF12, KLF13, KLF14, KLF15, KLF16, KLF2, KLF3, KLF4, KLF5, KLF6, KLF7, KLF8, KLF9, KLHL21, KLHL5, KMT2A, KMT2D, KMT5B, L3MBTL1, LARP1, LAS1L, LBX1, LBX2, LDB1, LDB2, LDOC1, LEF1, LEUTX, LHX1, LHX2, LHX3, LHX4, LHX5, LHX6, LHX8, LHX9, LIMA1, LIN28A, LITAF, LMO1, LMO2, LMO3, LMO4, LMO7, LMX1A, LMX1B, LRRC14, LSR, LTN1, LYL1, LZTR1, LZTS1, MAF, MAFB, MAFF, MAFG, MAFK, MAML3, MAMLD1, MANSC1, MAPK8IP1, MAX, MAZ, MBD1, MBD2, MBD4, MBNL2, MECOM, MECP2, MED1, MED12, MED14, MED15, MED16, MED17, MED21, MED23, MED24, MED26, MED27, MED6, MED7, MEF2A, MEF2C, MEF2D, MEFV, MEIS1, MEIS2, MEIS3, MEOX1, MEOX2, MESP2, METTL3, MFSD12, MGA, MGAT5, MICALL1, MID1, MIEF1, MIER1, MIS18BP1, MITF, MIXL1, MKX, MLLT1, MLLT10, MLLT3, MLLT6, MLX, MLXIP, MLXIPL, MNAT1, MNDA, MNT, MNX1, MORF4L1, MORF4L2, MSC, MSRB2, MSX1, MSX2, MTA1, MTA2, MTF1, MTF2, MXD1, MXD3, MXD4, MXI1, MYB, MYBBP1A, MYBL1, MYBL2, MYC, MYCBP, MYCL, MYCN, MYF5, MYF6, MYOD1, MYOG, MYRF, MYT1, MYT1L, MZF1, NAB1, NAB2, NANOG, NANOGP8, NCALD, NCOA1, NCOA2, NCOA3, NCOA4, NCOA6, NCOR1, NCOR2, NEUROD1, NEUROD2, NEUROD4, NEUROD6, NEUROG1, NEUROG2, NEUROG3, NFAT5, NFATC1, NFATC2, NFATC3, NFATC4, NFE2, NFE2L1, NFE2L2, NFE2L3, NFIA, NFIB, NFIC, NFIL3, NFIX, NFKB1, NFKB2, NFKBIA, NFKBIB, NFKBIE, NFKBIL1, NFRKB, NFX1, NFYA, NFYB, NFYC, NHLH2, NKRF, NKX1-1, NKX1-2, NKX2-1, NKX2-2, NKX2-3, NKX2-4, NKX2-5, NKX2-6, NKX2-8, NKX3-1, NKX3-2, NKX6-1, NKX6-2, NKX6-3, NMI, NOBOX, NOTO, NPAS1, NPAS2, NR0B1, NR0B2, NR1D1, NR1D2, NR1H2, NR1H3, NR1H4, NR1I2, NR1I3, NR2C1, NR2C2, NR2E1, NR2E3, NR2F1, NR2F2, NR2F6, NR3C1, NR3C2, NR4A1, NR4A2, NR4A3, NR5A1, NR5A2, NR6A1, NRF1, NRIP1, NRL, NSD2, NUFIP2, OLIG1, OLIG2, OLIG3, ONECUT1, ONECUT2, ONECUT3, OPTN, OSR1, OTP, OTUD7B, OTX1, OTX2, OVOL1, OVOL3, PACS2, PATZ1, PAX1, PAX2, PAX3, PAX4, PAX5, PAX6, PAX7, PAX8, PAX9, PAXIP1, PBX1, PBX2, PBX3, PBX4, PCGF2, PCGF3, PDLIM5, PDX1, PER1, PER2, PER3, PFDN5, PGR, PHC1, PHF11, PHF3, PHOX2A, PHOX2B, PHRF1, PHTF1, PIAS2, PIAS3, PITX1, PITX2, PITX3, PKNOX1, PKNOX2, PLAG1, PLAGL1, PLAGL2, PLRG1, PMF1, PML, POU1F1, POU2AF1, POU2F1, POU2F2, POU2F3, POU3F1, POU3F2, POU3F3, POU3F4, POU4F1, POU4F2, POU4F3, POU5F1, POU5F1B, POU5F2, POU6F1, POU6F2, PPARA, PPARD, PPARG, PPARGC1A, PPP1R13L, PRDM1, PRDM10, PRDM11, PRDM12, PRDM13, PRDM14, PRDM15, PRDM16, PRDM2, PRDM4, PRDM5, PRDM6, PRDM7, PRDM8, PRDM9, PREB, PRICKLE3, PROP1, PROX1, PROX2, PRR7, PRRX1, PRRX2, PSIP1, PSMC5, PTTG1IP, PURA, RARA, RARB, RARG, RASSF7, RAX, RAX2, RB1, RBBP5, RBBP9, RBL1, RBL2, RBPJ, RBPJL, RCOR1, RCVRN, REL, RELA, RELB, REPIN1, RERE, REST, REV3L, RFX1, RFX2, RFX3, RFX4, RFX5, RFXANK, RGCC, RHOXF1, RHOXF2, RHOXF2B, RIMS3, RING1, RLF, RLIM, RNF10, RNF103, RNF112, RNF113A, RNF114, RNF115, RNF13, RNF14, RNF141, RNF144A, RNF2, RNF24, RNF4, RNF41, RNF8, RORA, RORB, RORC, RREB1, RRN3, RTRAF, RUNX1, RUNX1T1, RUNX2, RUNX3, RXRA, RXRB, RXRG, SAFB, SALL1, SALL2, SALL3, SALL4, SAMD4B, SAP18, SAP30, SAP30BP, SART3, SATB1, SATB2, SCAND1, SCML1, SCML2, SCRT1, SCRT2, SEBOX, SERTAD1, SERTAD2, SETBP1, SETD4, SETDB1, SF1, SHOX, SHOX2, SIAH1, SIAH2, SIM1, SIM2, SIN3B, SIX1, SIX2, SIX3, SIX4, SIX5, SIX6, SLC25A40, SLC33A2, SMAD1, SMAD2, SMAD3, SMAD4, SMAD5, SMAD6, SMAD7, SMAD9, SMARCA1, SMARCA2, SMARCA4, SMARCA5, SMARCAD1, SMARCAL1, SMARCB1, SMARCC1, SMARCC2, SMARCE1, SMYD5, SNAI1, SNAI2, SNAI3, SNAPC1, SNAPC2, SNAPC3, SNAPC4, SNAPC5, SND1, SNW1, SOX1, SOX10, SOX11, SOX12, SOX13, SOX14, SOX15, SOX17, SOX18, SOX2, SOX21, SOX3, SOX30, SOX4, SOX5, SOX6, SOX8, SOX9, SP1, SP2, SP3, SP4, SPDEF, SPEN, SPI1, SPIB, SRA1, SRCAP, SREBF1, SREBF2, SRF, SRY, SSRP1, SSX1, SSX2, SSX3, SSX4, SSX5, SSX7, ST18, STAT1, STAT2, STAT3, STAT4, STAT5A, STAT5B, STAT6, STON1, SUB1, SUPT16H, SUPT20H, SUPT3H, SUPT4H1, SUPT5H, SUPT6H, TADA2A, TADA3, TAF1, TAF10, TAF11, TAF12, TAF13, TAF15, TAF1A, TAF1B, TAF1C, TAF2, TAF3, TAF4, TAF4B, TAF5, TAF5L, TAF6, TAF6L, TAF7, TAF9, TAL1, TAL2, TBC1D10B, TBL1Y, TBP, TBPL1, TBR1, TBX1, TBX10, TBX15, TBX18, TBX19, TBX2, TBX20, TBX21, TBX22, TBX3, TBX4, TBX5, TBX6, TBXT, TCEAL1, TCEAL9, TCERG1, TCF12, TCF15, TCF19, TCF20, TCF21, TCF3, TCF4, TCF7, TCF7L1, TCF7L2, TCFL5, TEAD1, TEAD2, TEAD3, TEAD4, TECPR1, TEF, TFAM, TFAP2A, TFAP2B, TFAP2C, TFAP2D, TFAP4, TFB1M, TFB2M, TFCP2, TFCP2L1, TFDP1, TFDP2, TFDP3, TFE3, TFEB, TFEC, TGFB1I1, TGIF1, TGIF2, TGIF2LX, TGIF2LY, THRA, THRAP3, THRB, TICRR, TIMELESS, TLX1, TLX2, TLX3, TMEM121B, TMEM259, TMEM260, TMF1, TNRC6A, TONSL, TOX, TOX3, TP53, TP53I13, TP63, TP73, TPRX1, TPRX2, TRIM10, TRIM13, TRIM15, TRIM22, TRIM24, TRIM25, TRIM26, TRIM27, TRIM28, TRIM3, TRIM33, TRIM38, TRIM62, TRIOBP, TRIP10, TRIP11, TRIP13, TRIP4, TRIP6, TRMT1, TRPS1, TSC22D1, TSC22D2, TSC22D3, TSC22D4, TSHZ1, TSHZ2, TSHZ3, TTLL4, TTLL5, TUB, TULP1, TULP2, TULP3, TULP4, TWIST1, UBP1, UBR4, UBTF, UHRF1, ULK2, UNCX, USE1, USF1, USF2, UTF1, VAX1, VAX2, VDR, VENTX, VEZF1, VGLL1, VPS72, VSX1, VSX2, WDR45B, WT1, XBP1, YAF2, YBX1, YBX2, YBX3, YEATS4, YY1, ZAR1, ZBTB11, ZBTB14, ZBTB16, ZBTB17, ZBTB18, ZBTB20, ZBTB21, ZBTB22, ZBTB24, ZBTB25, ZBTB32, ZBTB33, ZBTB35, ZBTB38, ZBTB39, ZBTB40, ZBTB43, ZBTB47, ZBTB48, ZBTB6, ZBTB7A, ZBTB7B, ZDHHC1, ZDHHC17, ZEB1, ZEB2, ZFAND3, ZFAND5, ZFAND6, ZFHX2, ZFHX3, ZFHX4, ZFP28, ZFP30, ZFP36, ZFP36L2, ZFP37, ZFP62, ZFP64, ZFP69B, ZFP91, ZFP92, ZFPL1, ZFPM1, ZFPM2, ZFR, ZFX, ZFY, ZHX1, ZHX2, ZHX3, ZIC1, ZIC2, ZIC3, ZIC4, ZIC5, ZIM2, ZKSCAN1, ZKSCAN3, ZKSCAN4, ZKSCAN5, ZKSCAN7, ZKSCAN8, ZMYM3, ZMYM4, ZMYM5, ZMYM6, ZMYND11, ZNF10, ZNF106, ZNF107, ZNF112, ZNF117, ZNF12, ZNF124, ZNF132, ZNF133, ZNF134, ZNF135, ZNF136, ZNF138, ZNF14, ZNF140, ZNF141, ZNF142, ZNF143, ZNF146, ZNF148, ZNF154, ZNF155, ZNF157, ZNF16, ZNF160, ZNF165, ZNF169, ZNF17, ZNF174, ZNF175, ZNF177, ZNF18, ZNF180, ZNF182, ZNF184, ZNF185, ZNF189, ZNF19, ZNF195, ZNF197, ZNF2, ZNF20, ZNF200, ZNF202, ZNF205, ZNF207, ZNF208, ZNF211, ZNF212, ZNF213, ZNF214, ZNF215, ZNF217, ZNF219, ZNF22, ZNF221, ZNF222, ZNF223, ZNF224, ZNF225, ZNF226, ZNF229, ZNF23, ZNF230, ZNF232, ZNF234, ZNF235, ZNF236, ZNF239, ZNF24, ZNF248, ZNF25, ZNF250, ZNF251, ZNF254, ZNF256, ZNF26, ZNF263, ZNF264, ZNF266, ZNF267, ZNF268, ZNF273, ZNF274, ZNF275, ZNF277, ZNF28, ZNF281, ZNF282, ZNF286A, ZNF287, ZNF3, ZNF30, ZNF304, ZNF318, ZNF319, ZNF32, ZNF324, ZNF331, ZNF334, ZNF337, ZNF33A, ZNF33B, ZNF35, ZNF354A, ZNF358, ZNF362, ZNF37A, ZNF395, ZNF408, ZNF41, ZNF410, ZNF414, ZNF415, ZNF416, ZNF423, ZNF43, ZNF430, ZNF432, ZNF44, ZNF443, ZNF444, ZNF45, ZNF460, ZNF461, ZNF473, ZNF483, ZNF510, ZNF516, ZNF532, ZNF544, ZNF552, ZNF559, ZNF576, ZNF581, ZNF592, ZNF593, ZNF605, ZNF613, ZNF629, ZNF630, ZNF639, ZNF646, ZNF649, ZNF668, ZNF669, ZNF672, ZNF682, ZNF691, ZNF692, ZNF696, ZNF7, ZNF701, ZNF706, ZNF708, ZNF711, ZNF74, ZNF746, ZNF75A, ZNF76, ZNF79, ZNF8, ZNF80, ZNF81, ZNF823, ZNF83, ZNF831, ZNF84, ZNF85, ZNF875, ZNF90, ZNF91, ZNF92, ZNF93, ZNHIT6, ZPR1, ZRANB2, ZSCAN10, ZSCAN12, ZSCAN2, ZSCAN20, ZSCAN21, ZSCAN22, ZSCAN26, ZSCAN9, ZXDA, ZXDB, ZXDC

Column: DataSheet_1.xlsx-ST-B-Unnamed_43
Caption: 2021. For the ICGC-Pancreatic Cancer - Australia (ICGC-PACA-AU) cohort, data were obtained from the **Supplementary Material**  Click here for additional data file
Genes (448): ADA2, ADIPOQ, ADM, ADM2, AGRP, AGT, AIMP1, AMBN, AMELX, AMH, ANGPTL5, ANGPTL7, APLN, AREG, ARTN, AVP, AZU1, BDNF, BMP1, BMP10, BMP15, BMP2, BMP3, BMP4, BMP5, BMP6, BMP7, BMP8A, BMP8B, BTC, C3, C5, CALCA, CALCB, CAMP, CAT, CCK, CCL1, CCL11, CCL13, CCL14, CCL15, CCL16, CCL17, CCL18, CCL19, CCL2, CCL20, CCL21, CCL22, CCL23, CCL24, CCL25, CCL26, CCL27, CCL28, CCL3, CCL3L1, CCL3L3, CCL4, CCL4L2, CCL5, CCL7, CCL8, CCN1, CCN2, CCN3, CD320, CD40LG, CD70, CDNF, CER1, CGA, CGB1, CGB2, CGB3, CGB5, CGB7, CGB8, CHGA, CHGB, CKLF, CLCF1, CLEC11A, CMA1, CMTM1, CMTM2, CMTM3, CMTM4, CMTM5, CMTM6, CMTM7, CMTM8, CNTF, CORT, CRH, CRIPTO, CRIPTO3, CSF1, CSF2, CSF3, CSH1, CSH2, CSHL1, CSPG5, CTF1, CTSG, CX3CL1, CXCL1, CXCL10, CXCL11, CXCL12, CXCL13, CXCL14, CXCL16, CXCL17, CXCL2, CXCL3, CXCL5, CXCL6, CXCL8, CXCL9, DEFA1, DEFA3, DEFA5, DEFB1, DEFB103B, DEFB104A, DEFB4A, DKK1, EBI3, EDN1, EDN2, EDN3, EGF, ENDOU, EPGN, EPO, EREG, ESM1, FAM3B, FAM3C, FAM3D, FASLG, FGF1, FGF10, FGF11, FGF12, FGF13, FGF14, FGF16, FGF17, FGF18, FGF19, FGF2, FGF20, FGF21, FGF22, FGF23, FGF3, FGF4, FGF5, FGF6, FGF7, FGF8, FGF9, FIGNL2, FLT3LG, FSHB, GAL, GALP, GAST, GCG, GDF1, GDF10, GDF11, GDF15, GDF2, GDF3, GDF5, GDF6, GDF7, GDF9, GDNF, GH1, GH2, GHRH, GHRL, GIP, GKN1, GMFB, GMFG, GNRH1, GNRH2, GPHA2, GPHB5, GPI, GREM1, GREM2, GRN, GRP, GUCA2A, HAMP, HBEGF, HDGF, HGF, HTN3, IAPP, IFNA1, IFNA10, IFNA13, IFNA14, IFNA16, IFNA17, IFNA2, IFNA21, IFNA4, IFNA5, IFNA6, IFNA7, IFNA8, IFNB1, IFNE, IFNG, IFNK, IFNL1, IFNL2, IFNL3, IFNW1, IGF1, IGF2, IL10, IL11, IL12A, IL12B, IL13, IL15, IL16, IL17A, IL17B, IL17C, IL17D, IL17F, IL18, IL19, IL1A, IL1B, IL1RN, IL2, IL20, IL21, IL22, IL23A, IL24, IL25, IL26, IL27, IL3, IL31, IL32, IL33, IL34, IL36A, IL36B, IL36G, IL36RN, IL37, IL38, IL4, IL5, IL6, IL6ST, IL7, IL9, INHA, INHBA, INHBB, INHBC, INHBE, INS, INS-IGF2, INSL3, INSL4, INSL5, INSL6, JAG1, JAG2, KITLG, KL, LACRT, LECT2, LEFTY1, LEFTY2, LEP, LHB, LIF, LRSAM1, LTA, LTB, LTBP1, LTBP2, LTBP3, LTBP4, MANF, MDK, MIA, MIF, MLN, MSTN, MYDGF, NAMPT, NDP, NENF, NGF, NMB, NODAL, NPFF, NPPA, NPPB, NPPC, NPY, NRG1, NRG2, NRG3, NRG4, NRTN, NTF3, NTF4, NTS, NUDT6, OGN, OSGIN1, OSM, OSTN, OXT, PDGFA, PDGFB, PDGFC, PDGFD, PDGFRA, PDGFRB, PDGFRL, PDYN, PENK, PF4, PF4V1, PGF, PLAU, PMCH, PNOC, POMC, PPBP, PPY, PRL, PRLH, PROK1, PROK2, PSPN, PTH, PTH2, PTHLH, PTN, PYY, QRFP, RABEP1, RABEP2, REG1A, RETN, RETNLB, RLN1, RLN2, RLN3, RNASE2, S100A6, SAA1, SAA2, SBDS, SCG2, SCGB3A1, SCT, SECTM1, SEMA3A, SEMA3B, SEMA3C, SEMA3D, SEMA3E, SEMA3F, SEMA3G, SEMA4A, SEMA4B, SEMA4C, SEMA4D, SEMA4F, SEMA4G, SEMA5A, SEMA5B, SEMA6A, SEMA6B, SEMA6C, SEMA6D, SEMA7A, SLIT1, SLIT2, SLURP1, SPP1, SST, STC1, STC2, TAC1, TG, TGFA, TGFB1, TGFB2, TGFB3, THPO, TNC, TNF, TNFRSF11B, TNFSF10, TNFSF11, TNFSF12, TNFSF13, TNFSF13B, TNFSF14, TNFSF15, TNFSF18, TNFSF4, TNFSF8, TNFSF9, TOR2A, TRH, TSHB, TSLP, TXLNA, TYMP, UCN, UCN2, UCN3, UTS2, UTS2B, VEGFA, VEGFB, VEGFC, VEGFD, VGF, VIP, XCL1, XCL2

Column: DataSheet_1.xlsx-ST-B-Unnamed_44
Caption: 2021. For the ICGC-Pancreatic Cancer - Australia (ICGC-PACA-AU) cohort, data were obtained from the **Supplementary Material**  Click here for additional data file
Genes (237): ADNP, ADNP2, ALX1, ALX3, ALX4, ARGFX, ARX, BARHL1, BARHL2, BARX1, BARX2, BSX, CDX1, CDX2, CDX4, CERS2, CERS3, CERS4, CERS5, CERS6, CRX, CUX1, CUX2, DBX1, DBX2, DLX1, DLX2, DLX3, DLX4, DLX5, DLX6, DMBX1, DPRX, DRGX, DUXA, DUXB, EMX1, EMX2, EN1, EN2, ESX1, EVX1, EVX2, GBX1, GBX2, GSC, GSC2, GSX1, GSX2, HDX, HESX1, HHEX, HLX, HMBOX1, HMX1, HMX2, HMX3, HNF1A, HNF1B, HOMEZ, HOPX, HOXA1, HOXA10, HOXA11, HOXA13, HOXA2, HOXA3, HOXA4, HOXA5, HOXA6, HOXA7, HOXA9, HOXB1, HOXB13, HOXB2, HOXB3, HOXB4, HOXB5, HOXB6, HOXB7, HOXB8, HOXB9, HOXC10, HOXC11, HOXC12, HOXC13, HOXC4, HOXC5, HOXC6, HOXC8, HOXC9, HOXD1, HOXD10, HOXD11, HOXD12, HOXD13, HOXD3, HOXD4, HOXD8, HOXD9, IRX1, IRX2, IRX3, IRX4, IRX5, IRX6, ISL1, ISL2, ISX, LBX1, LBX2, LEUTX, LHX1, LHX2, LHX3, LHX4, LHX5, LHX6, LHX8, LHX9, LMX1A, LMX1B, MEIS1, MEIS2, MEIS3, MEOX1, MEOX2, MIXL1, MKX, MNX1, MSX1, MSX2, NANOG, NANOGP8, NKX1-2, NKX2-1, NKX2-2, NKX2-3, NKX2-4, NKX2-5, NKX2-6, NKX2-8, NKX3-1, NKX3-2, NKX6-1, NKX6-2, NKX6-3, NOBOX, NOTO, ONECUT1, ONECUT2, ONECUT3, OTP, OTX1, OTX2, PAX2, PAX3, PAX4, PAX5, PAX6, PAX7, PAX8, PBX1, PBX2, PBX3, PBX4, PDX1, PHOX2A, PHOX2B, PITX1, PITX2, PITX3, PKNOX1, PKNOX2, POU1F1, POU2F1, POU2F2, POU2F3, POU3F1, POU3F2, POU3F3, POU3F4, POU4F1, POU4F2, POU4F3, POU5F1, POU5F1B, POU5F2, POU6F1, POU6F2, PROP1, PROX1, PROX2, PRRX1, PRRX2, RAX, RAX2, RHOXF1, RHOXF2, RHOXF2B, SATB1, SATB2, SEBOX, SHOX, SHOX2, SIX1, SIX2, SIX3, SIX4, SIX5, SIX6, TGIF1, TGIF2, TGIF2LX, TGIF2LY, TLX1, TLX2, TLX3, TPRX1, TPRX2, TSHZ1, TSHZ2, TSHZ3, UNCX, VAX1, VAX2, VENTX, VSX1, VSX2, ZEB1, ZEB2, ZFHX2, ZFHX3, ZFHX4, ZHX1, ZHX2, ZHX3

Column: DataSheet_1.xlsx-ST-B-Unnamed_45
Caption: 2021. For the ICGC-Pancreatic Cancer - Australia (ICGC-PACA-AU) cohort, data were obtained from the **Supplementary Material**  Click here for additional data file
Genes (364): ABCB1, ABCG2, ACE, ACKR1, ADAM10, ADAM17, ADGRE2, ADGRE5, ALCAM, ALK, ANPEP, ART1, ART4, ATP1B3, B3GAT1, BCAM, BMPR1A, BMPR1B, BSG, BST1, BST2, BTLA, BTN3A1, C5AR1, CCR1, CCR2, CCR3, CCR4, CCR5, CCR6, CCR7, CCR8, CCR9, CD101, CD109, CD14, CD151, CD160, CD163, CD164, CD177, CD180, CD19, CD1A, CD1B, CD1C, CD1D, CD1E, CD2, CD200, CD207, CD209, CD22, CD226, CD244, CD247, CD248, CD27, CD274, CD276, CD28, CD300A, CD300C, CD302, CD320, CD33, CD34, CD36, CD37, CD38, CD3D, CD3E, CD3G, CD4, CD40, CD40LG, CD44, CD46, CD47, CD48, CD5, CD52, CD53, CD55, CD58, CD59, CD5L, CD6, CD63, CD68, CD69, CD7, CD70, CD72, CD74, CD79A, CD79B, CD81, CD82, CD83, CD84, CD86, CD8A, CD8B, CD9, CD93, CD96, CD99, CDCP1, CDH1, CDH2, CDH5, CEACAM1, CEACAM3, CEACAM5, CEACAM6, CEACAM8, CLEC10A, CLEC4C, CLEC4M, CR1, CR2, CSF1R, CSF2RA, CSF2RB, CSF3R, CTLA4, CXCR1, CXCR2, CXCR3, CXCR4, CXCR5, CXCR6, DDR1, DDR2, DPP4, ENG, ENPEP, ENPP3, ENTPD1, EPCAM, ERBB2, F11R, F3, FAS, FASLG, FCAR, FCER2, FCGR1A, FCGR2A, FCGR2B, FCGR2C, FCGR3A, FCRL5, FGFR1, FGFR2, FGFR3, FGFR4, FLT3, FUT3, FUT4, FZD10, FZD4, FZD9, GGT1, GP1BA, GP1BB, GP5, GP9, GYPA, GYPB, GYPC, HMMR, ICAM1, ICAM2, ICAM3, ICAM4, ICOS, ICOSLG, IFITM1, IFNGR1, IGF1R, IGF2R, IGLL1, IGSF8, IL10RA, IL10RB, IL12RB1, IL13RA1, IL13RA2, IL17RA, IL18R1, IL18RAP, IL1R1, IL1R2, IL2RA, IL2RB, IL2RG, IL3RA, IL4R, IL5RA, IL6R, IL6ST, IL7R, IL9R, INSR, ITGA1, ITGA2, ITGA2B, ITGA3, ITGA4, ITGA5, ITGA6, ITGAD, ITGAE, ITGAL, ITGAM, ITGAV, ITGAX, ITGB1, ITGB2, ITGB3, ITGB4, JAG1, JAM2, KDR, KEL, KIR2DL1, KIR2DL2, KIR2DL3, KIR2DL4, KIR2DL5A, KIR2DS1, KIR2DS2, KIR2DS4, KIR2DS5, KIR3DL1, KIR3DL2, KIR3DS1, KIT, KLRB1, KLRC1, KLRC2, KLRD1, KLRK1, L1CAM, LAG3, LAIR1, LAIR2, LAMP1, LAMP2, LAMP3, LEPR, LIFR, LILRA1, LILRA2, LILRA3, LILRA4, LILRA5, LILRA6, LILRB1, LILRB2, LILRB3, LILRB4, LILRB5, LRP1, LY75, LY9, MCAM, MELTF, MME, MPL, MRC1, MRC2, MS4A1, MSR1, MST1R, MUC1, NCAM1, NCR1, NCR2, NCR3, NECTIN1, NECTIN2, NECTIN3, NGFR, NRP1, NT5E, PDCD1, PDCD1LG2, PDGFRA, PDGFRB, PECAM1, PLAUR, PLXNC1, PRNP, PROCR, PROM1, PSG1, PTGDR2, PTGFRN, PTPRC, PTPRJ, PVR, RHAG, RHCE, RHD, SDC1, SEC23B, SELE, SELL, SELP, SELPLG, SEMA4D, SEMA7A, SIGLEC1, SIGLEC5, SIGLEC6, SIGLEC7, SIGLEC9, SIRPA, SIRPB1, SIRPG, SLAMF1, SLAMF7, SLC3A2, SLC44A1, SLC4A1, SPN, TEK, TFRC, THBD, THY1, TLR1, TLR10, TLR2, TLR3, TLR4, TLR6, TLR8, TLR9, TNFRSF10A, TNFRSF10B, TNFRSF10C, TNFRSF10D, TNFRSF11A, TNFRSF12A, TNFRSF13B, TNFRSF13C, TNFRSF17, TNFRSF1A, TNFRSF1B, TNFRSF4, TNFRSF8, TNFRSF9, TNFSF10, TNFSF11, TNFSF13, TNFSF13B, TNFSF14, TNFSF4, TNFSF8, TSPAN7, VCAM1

Column: DataSheet_1.xlsx-ST-B-Unnamed_46
Caption: 2021. For the ICGC-Pancreatic Cancer - Australia (ICGC-PACA-AU) cohort, data were obtained from the **Supplementary Material**  Click here for additional data file
Genes (511): AAK1, ABL1, ABL2, ACVR1, ACVR1B, ACVR1C, ACVR2A, ACVR2B, ACVRL1, ADCK1, ADCK2, ADCK5, AKT1, AKT2, AKT3, ALK, ALPK1, ALPK2, ALPK3, AMHR2, ANKK1, ARAF, ATM, ATR, AURKA, AURKB, AURKC, AXL, BCKDK, BCR, BLK, BMP2K, BMPR1A, BMPR1B, BMPR2, BMX, BRAF, BRD2, BRD3, BRD4, BRDT, BRSK1, BRSK2, BTK, BUB1, BUB1B, CAMK1, CAMK1D, CAMK1G, CAMK2A, CAMK2B, CAMK2D, CAMK2G, CAMK4, CAMKK1, CAMKK2, CAMKV, CASK, CDC42BPA, CDC42BPB, CDC42BPG, CDC7, CDK1, CDK10, CDK11A, CDK12, CDK13, CDK14, CDK15, CDK16, CDK17, CDK18, CDK19, CDK2, CDK20, CDK3, CDK4, CDK5, CDK6, CDK7, CDK8, CDK9, CDKL1, CDKL2, CDKL3, CDKL4, CDKL5, CHEK1, CHEK2, CHUK, CILK1, CIT, CLK1, CLK2, CLK3, CLK4, CLUL1, COQ8A, CSF1R, CSK, CSNK1A1, CSNK1A1L, CSNK1D, CSNK1E, CSNK1G1, CSNK1G2, CSNK1G3, CSNK2A1, CSNK2A2, DAPK1, DAPK2, DAPK3, DCLK1, DCLK2, DCLK3, DDR1, DDR2, DMPK, DSTYK, DYRK1A, DYRK1B, DYRK2, DYRK3, DYRK4, EEF2K, EGFR, EIF2AK1, EIF2AK2, EIF2AK3, EIF2AK4, EPHA1, EPHA10, EPHA2, EPHA3, EPHA4, EPHA5, EPHA6, EPHA7, EPHA8, EPHB1, EPHB2, EPHB3, EPHB4, EPHB6, ERBB2, ERBB3, ERBB4, ERN1, ERN2, FASTK, FER, FES, FGFR1, FGFR2, FGFR3, FGFR4, FGR, FLT1, FLT3, FLT4, FRK, FYN, GAK, GRK1, GRK2, GRK3, GRK4, GRK5, GRK6, GRK7, GSK3A, GSK3B, GUCY2C, GUCY2D, GUCY2F, HASPIN, HCK, HIPK1, HIPK2, HIPK3, HIPK4, HSPB8, HUNK, IGF1R, IKBKB, IKBKE, ILK, IMPG1, INSR, INSRR, IRAK1, IRAK2, IRAK3, IRAK4, ITK, KALRN, KDR, KIT, KSR1, KSR2, LATS1, LATS2, LCK, LIMK1, LIMK2, LMTK1, LMTK2, LMTK3, LRRK1, LRRK2, LTK, LYN, MAK, MAP2K1, MAP2K2, MAP2K3, MAP2K4, MAP2K5, MAP2K6, MAP2K7, MAP3K1, MAP3K10, MAP3K11, MAP3K12, MAP3K13, MAP3K14, MAP3K15, MAP3K19, MAP3K2, MAP3K20, MAP3K21, MAP3K3, MAP3K4, MAP3K5, MAP3K6, MAP3K7, MAP3K8, MAP3K9, MAP4K1, MAP4K2, MAP4K3, MAP4K4, MAP4K5, MAPK1, MAPK10, MAPK11, MAPK12, MAPK13, MAPK14, MAPK15, MAPK3, MAPK4, MAPK6, MAPK7, MAPK8, MAPK9, MAPKAPK2, MAPKAPK3, MAPKAPK5, MARK1, MARK2, MARK3, MARK4, MAST1, MAST2, MAST3, MAST4, MASTL, MATK, MELK, MERTK, MET, MINK1, MKNK1, MKNK2, MLKL, MOK, MOS, MST1R, MTOR, MUSK, MYLK, MYLK2, MYLK3, MYLK4, MYO3A, MYO3B, NEK1, NEK10, NEK11, NEK2, NEK3, NEK4, NEK5, NEK6, NEK7, NEK8, NEK9, NIM1K, NLK, NPR1, NPR2, NRBP1, NRBP2, NRK, NTRK1, NTRK2, NTRK3, NUAK1, NUAK2, NUMBL, OBSCN, OXSR1, PAK1, PAK2, PAK3, PAK4, PAK5, PAK6, PASK, PBK, PDGFRA, PDGFRB, PDIK1L, PDK1, PDK2, PDK3, PDK4, PDPK1, PEAK1, PHKG1, PHKG2, PIK3R4, PIM1, PIM2, PIM3, PINK1, PKDCC, PKMYT1, PKN1, PKN2, PKN3, PLK1, PLK2, PLK3, PLK4, PNCK, PRKAA1, PRKAA2, PRKACA, PRKACB, PRKACG, PRKCA, PRKCB, PRKCD, PRKCE, PRKCG, PRKCH, PRKCI, PRKCQ, PRKCZ, PRKD1, PRKD2, PRKD3, PRKDC, PRKG1, PRKG2, PRKX, PRP4K, PSKH1, PSKH2, PTK2, PTK2B, PTK6, PTK7, PXK, RAF1, RET, RIOK1, RIOK2, RIOK3, RIPK1, RIPK2, RIPK3, RIPK4, RNASEL, ROCK1, ROCK2, ROR1, ROR2, ROS1, RPS6KA1, RPS6KA2, RPS6KA3, RPS6KA4, RPS6KA5, RPS6KA6, RPS6KB1, RPS6KB2, RPS6KC1, RPS6KL1, RYK, SBK1, SBK2, SCYL1, SCYL2, SCYL3, SGK1, SGK2, SGK3, SIK1, SIK2, SIK3, SLC67A1, SLK, SMG1, SNRK, SPEG, SRC, SRMS, SRPK1, SRPK2, SRPK3, STK10, STK11, STK16, STK17A, STK17B, STK24, STK25, STK26, STK3, STK31, STK32A, STK32B, STK32C, STK33, STK35, STK36, STK38, STK38L, STK39, STK4, STK40, STKLD1, STRADA, STRADB, STYK1, SYK, TAF1, TAF1L, TAOK1, TAOK2, TAOK3, TBCK, TBK1, TEC, TEK, TESK1, TESK2, TEX14, TGFBR1, TGFBR2, TIE1, TLK1, TLK2, TNIK, TNK1, TNK2, TNNI3K, TP53RK, TRIB1, TRIB2, TRIB3, TRIM24, TRIM28, TRIM33, TRIO, TRPM6, TRPM7, TRRAP, TSSK1B, TSSK2, TSSK3, TSSK4, TSSK6, TTBK1, TTBK2, TTK, TTN, TWF1, TWF2, TXK, TYK2, TYRO3, UHMK1, ULK1, ULK2, ULK3, ULK4, VRK1, VRK2, VRK3, WEE1, WEE2, WHR1, WNK1, WNK2, WNK3, WNK4, ZAP70
